Paper: PMC12062894
Source: Rummagene, which extracts columns of genes from supplementary tables. Genes are given as human symbols even where the study used another organism, and not in the table's order.

Column: SC-016-D4SC08701A-s001.pdf-0-Page
Genes (13): RPS18, RPS27, RPS26, RPS24, RPS25, RPS23, RPS15, RPS28, RPS16, RPS29, RPS17, RPS13, FAU
